Source: Rummagene, which extracts columns of genes from supplementary tables. Genes are given as human symbols even where the study used another organism, and not in the table's order.

Genes (193): ACE, ACP2, ACSL5, ACTN4, ADAMTS5, ADAMTS9, ADCY5, ADRA2C, AKT1, AKT2, ALG10, ALG8, AMZ1, ANKRD13A, APLN, APOD, ARFGAP2, ARFIP2, ARHGAP20, ARSA, ASCC3, ASL, ATP2B1, ATP6V0D1, ATP6V1B2, ATXN7L3, BCAS1, BCL6B, BRIX1, C1orf198, C6, CABIN1, CAPZA1, CDC42EP1, CEBPB, CLDN1, CLDN19, CNMD, COPG1, CORO1B, CORO1C, CRY2, CST3, CTSF, DAAM1, DBR1, DCLRE1C, DDX21, DPH5, EEF2, EEF2K, EFEMP1, EGLN2, EHBP1L1, EIF4B, ELAVL1, ELF2, ELP4, ENC1, F13A1, FAM234A, FCGRT, FEZ1, FIG4, G0S2, GAA, GLG1, GLUD1, GMPR, GNA12, GNL1, GNS, GTF2I, GTF3C2, HACD3, HDLBP, HNRNPUL2, HSPA2, IFNGR1, IGFBP2, IL6ST, INPPL1, ITPR3, JAK1, KLHL24, LEMD2, LEO1, LIMK2, LPGAT1, LRP10, LRP8, MAF1, MAN2B1, MAP1A, MAP1LC3B, MAPK3, MAPK8IP1, MAX, MGAT1, MPRIP, MPZ, MTA1, NIP7, NOLC1, NOP53, NPAS2, NUCB1, NUMA1, OSBPL5, P3H3, PAPSS2, PAQR3, PARP3, PDCL3, PDE2A, PI4KA, PID1, PIK3IP1, PITPNM1, PLA2G2A, PLBD2, PMP2, PMP22, POP7, PPFIA1, PPIL2, PPP1R10, PRKCE, PRKD2, PRSS23, PRX, PSAP, PSME4, PTTG1IP, RBMS2, RHBDF1, RNF125, RRAGC, RRAS2, RTF2, RTN3, RUFY3, RXRB, SCARB1, SCPEP1, SCYL1, SDC2, SEC24C, SERPING1, SFRP5, SIRT2, SIRT6, SKIC2, SLC12A7, SLC17A5, SLC44A1, SLC48A1, SLC61A1, SMARCA2, SMO, SNW1, SNX33, SORD, SPP1, SQSTM1, ST6GALNAC3, STAT5B, SULT1B1, SURF4, SZT2, TBC1D31, TBCA, TCF12, TECPR1, TGOLN2, THTPA, TNS1, TOR1AIP1, TPP1, TPPP3, TRA2B, TRMT10B, TUT7, UBA1, UBE2I, VAPA, VPS41, VSIR, WBP1L, WDR1, YIPF3, ZBTB22, ZNF462
Column: pone.0106923.s001.xls-Uni_mRNA_adip_tissue_results-GeneSymbol_human_homologue_gene; pone.0106923.s001.xls-Uni_mRNA_adip_tissue_results-GeneSymbol_human_homologue_gene_1
Caption: in liver the differentially expressed genes were 114, 63 up-regulated and 51 down-regulated (see **Table S1**)  Adipose tissue Uni-mRNA and GO results. (XLS)  Click here for additional data file

Genes (67): ABHD14A, BHLHE41, BMAL1, BTG2, C1QL3, C9, CDKN1A, CPPED1, CREB3, DBP, DHX15, DIPK2A, DNMT3B, EEF2K, EIF4B, ENPP2, FGL1, GK, GPR146, IFIT1B, INSIG2, KLHDC2, LDLRAP1, LGALSL, LITAF, LONRF3, ME1, MX1, MYO18A, OAF, PCOLCE, PER3, PHIP, PLIN2, PRG4, PRXL2B, RAB20, RAP1A, RARS1, SERPINB9, SERTAD2, SLC16A1, SLC25A10, SLC25A33, STIMATE, SVIL, SYNE3, TEAD2, TEF, TLCD1, TLE2, TMEM131L, TMEM252, TNFAIP2, TSKU, TSPAN4, TUBB, TUBB2B, TUBB6, TYMP, UTP18, VCAM1, VPS33A, WDFY3, XPC, ZFP36L2, ZNF638
Column: pone.0106923.s002.xls-Liver_DE_uni-probes-GeneSymbol_hsa
Caption: differentially expressed genes were 114, 63 up-regulated and 51 down-regulated (see Table S1 and **S2**)  Liver tissue Uni-mRNA and GO results. (XLS)  Click here for additional data file

Paper: PMC4224367
